Paper: PMC9926680
Source: Rummagene, which extracts columns of genes from supplementary tables. Genes are given as human symbols even where the study used another organism, and not in the table's order.

Column: 40246_2023_456_MOESM1_ESM.docx-0-Gene
Caption: genes were identified and listed in patients’ genetic report (Fig. 4a and Additional file **1**)  Additional file 1. Tables reporting the diagnostic variants identified by clinical exome sequencing in CAKUT, ciliopathies, glomerulopathies, nephrolithiasis, tubulopathies and other kidney diseases
Genes (5): PAX2 PBX1 PTPN11 COLEC10 HNF1B

Column: 40246_2023_456_MOESM1_ESM.docx-1-Gene
Genes (8): PKD1 BBS10 PKD2 HNF1B COL4A4 IFT140 PKHD1 BICC1

Column: 40246_2023_456_MOESM1_ESM.docx-2-Gene
Genes (9): PLCE1 NPHS2 LMNA INF2 COL4A5 NPHS1 CUBN ACTN4 OCRL

Column: 40246_2023_456_MOESM1_ESM.docx-3-Gene
Genes (5): SLC3A1 AGXT SLC7A9 SLC34A1 PKHD1

Column: 40246_2023_456_MOESM1_ESM.docx-4-Gene
Genes (6): AVPR2 SLC12A1 SLC4A1 CLCN5 INF2 OCRL
